Paper: PMC6406015
Source: Rummagene, which extracts columns of genes from supplementary tables. Genes are given as human symbols even where the study used another organism, and not in the table's order.

Column: fonc-09-00107.nxml--Targets
Caption: moderate or significant activities (1, 96). These drugs targeting different pathways are summarized in **Table 1**  Selected drugs targeting aberrant cell survival in diffuse B cell lymphomaBTKMALT1PKC-βSYKPI3KAKTmTORBCL2MCL1p53MDM2MDM4XPO1
Genes (9): MDM4 BTK BCL2 SYK AKT1 MDM2 XPO1 MALT1 MCL1
